Paper: PMC6731019
Gene lists read by software from the paper's tables and supplementary files (Rummagene). Names were converted to human gene symbols, whatever the organism studied; row order is not kept.

Column: pone.0221810.s005.xlsx-Transcriptional_Regulators-Table_S1_IPA_Prediction_of_Upstream_Transcription_Regulators_HP_to_ADM_Comparison
Caption: **S3 Table**  IPA Prediction of Upstream transcription regulators: HP to ADM comparison.(XLSX)  Click here for additional data file
Genes (103): ARNT2 ATF2 BCL3 CARM1 CBL CBX5 CCND1 CEBPA CEBPB CEBPD CEBPE CREB1 CREBBP CTNNB1 ECSIT EED EGR1 ELF3 EP300 ERG ETS1 ETS2 FOXL2 FOXM1 FOXO1 FOXO3 FOXO4 GFI1 GLI1 GLIS2 HDAC3 HIF1A HLX HMGB1 HNF1B HOXA3 HOXA7 HTT IFI16 IRF1 IRF3 IRF4 IRF5 IRF6 IRF7 IRF8 JUN JUNB JUND KLF2 KLF4 KLF5 LEF1 MBD2 MEOX2 MITF MSX2 MTPN MYB MYCN MYT1 NAB2 NFAT5 NFATC3 NFKB1 NFKBIA PAX7 PLAG1 PPRC1 PRDM1 RCAN1 REL RELA RUNX3 SIM1 SIRT1 SMAD1 SMAD2 SMAD3 SMAD4 SMAD7 SMARCA4 SMARCB1 SOX4 SP1 SPDEF SPI1 SPIB STAT1 STAT3 STAT4 TAF4 TARDBP TBXT TCF4 TCF7 TCF7L2 TRIM24 TSC22D1 USF1 XBP1 YAP1 ZFP36
